Paper: PMC9338913
Gene lists read by software from the paper's tables and supplementary files (Rummagene). Names were converted to human gene symbols, whatever the organism studied; row order is not kept.

Column: 10585_2022_Article_10164.nxml--Genes
Caption: In Table **1**  Primer sequence details of the analyzed geneeEF1aR: CCGTTCTTCCACCACTGATTPPIAR: TTGGGAACCGTTTGTGTTTGGGGCTPT1R: AACAATGCCTCCACTCCAAAOPNOPGAPLNR: ATGGACTGGACGGATTCTTGBcl-2R: TTCCATCCGTCTGCTCTTBAXNOTCH-1CASP-3PTX3NPTX2
Genes (10): APLN BAX BCL2 CASP3 NPTX2 PPIA PTX3 SPP1 TNFRSF11B TPT1
